Paper: PMC12390769 (part 11 of 23)
Gene lists read by software from the paper's tables and supplementary files (Rummagene). Names were converted to human gene symbols, whatever the organism studied; row order is not kept.

Column: CTM2-15-e70449-s002.xlsx-Table_S17-Unnamed_448
Genes (171): PPP6R3, RPS6KA2, HNRNPU, ADD3, DMXL1, SYNJ1, EXOC5, TAGLN3, PRKDC, EIF1AX, TUBB6, PAFAH1B2, PRODH, IDH3A, DPYSL3, DHRS7, CAB39, PRR36, ANXA4, OLA1, CALM3, CUL5, ALDH9A1, PHB1, KTN1, GNAS, CCAR2, ALAD, MTX2, FARSA, ACAA2, RAP1B, SEPTIN3, API5, DYNC1LI1, STX18, MPP2, EXOC6, RIMS1, GNA11, CHCHD6, PITPNA, PCP4, ALDOC, EIF3H, CNPY3, UBA1, BCAP29, ACAT2, RAB2A, STX12, SNCG, PPM1A, ACTN2, AKR1A1, MAPRE2, RMND1, DDX19A, PSMB7, ABHD14B, MAP6, STK32C, PTPRK, PDCD6IP, ADCY5, ME3, ACTR1B, NAPG, PMVK, PSMD1, NEFH, TXN, METTL26, RAB2B, CHGA, PYGB, SYAP1, PHYHIPL, DTNA, TMX3, AKAP1, ACTR3B, TTN, NUTF2, SORT1, RAB8B, XRCC5, DUT, PIN1, VPS28, ERGIC1, MLC1, MRPL4, SRP14, GAD2, NOMO1, EFHD1, NES, RALA, RCAN2, CKMT1B, CNTNAP1, VGF, UNC5A, HEPACAM, UBXN4, PLCB1, URM1, UBE2Q1, PURB, RPL23, ECH1, VDAC2, SRI, CCZ1, DGKG, CORO7, EPHX1, THEM6, RPS15A, ATP2C1, LAMP2, DNAJB4, FARP1, EHD3, DKC1, EPRS1, FNBP1, TUBA3C, PTRHD1, ALOX5AP, HAPLN4, XRCC6, TMT1A, MYCBP2, PCCB, DDB1, PSPH, KLC1, PEX5L, RASGRF2, RAB1B, ATP5PO, CPM, DBN1, CACNA1E, NONO, SLC2A3, AQP4, ETFB, NDRG1, FAAH, DPYSL2, AGO2, ATP8A1, KYAT1, CACNG3, TRNT1, AUH, DDX39B, NDUFS8, ITFG1, CADPS, GNA13, SYT2, MLF2, AQP1, COX20, MCRIP1, PFKL, ALCAM

Column: CTM2-15-e70449-s002.xlsx-Table_S17-Unnamed_455
Genes (153): EIF4A1, CHL1, CTSZ, ARPC1B, TTPAL, CTNND1, RAB5C, SNRPD1, SRSF1, IMMT, MYO1C, ATRN, HIP1, VDAC2, PTPRK, CD9, LIN7C, PICALM, TMEM65, XRCC5, EEF1A1, ALDH18A1, ARPP19, MACROH2A1, NPTXR, XRCC6, NADK2, COPA, NHERF1, CCAR2, SYNJ1, RUNDC3A, IDH2, PHYHIPL, KLC1, CMAS, EHD3, RTN4IP1, CACNA1E, ALDH2, AGAP1, MAP2, MRPL46, CSDE1, CAPN1, MRPL4, PRKCG, DBN1, ARHGAP5, UFL1, TRAPPC5, HSD17B10, EIF6, CUTA, MYCBP2, SULT1A1, L1CAM, GNAQ, GLMN, CNTNAP2, BNIP3L, LAMTOR3, SLC25A24, PTMS, XPO1, NONO, PNP, SERPINB1, LAMC1, CPM, CCT4, TOP1, APLP2, AAK1, HSPG2, FBL, CD99L2, ATP8A1, MCRIP1, CCDC127, UBE2D1, AUH, PFAS, PSMA5, ACSS2, PIK3R1, LSAMP, P2RX7, ATP8B3, PAK2, ANXA2, OPA3, MAPRE2, STXBP6, SHANK2, ACAA2, IGSF8, CISD2, ATP1A1, AKAP1, UBA1, CTNND2, ATIC, MMAA, CBX5, GBP1, ALDOC, STON2, PHKA1, ILF2, FARSB, RBM39, CALB1, PIP5K1C, OXR1, TGFBI, TAGLN3, ACTN2, TOLLIP, LYNX1, NCAM2, CHMP4A, PML, MAT2A, HNRNPU, PRPF8, ATXN10, DHX9, IDH3B, IMPA1, RASGRF2, ALDH5A1, SNRPA1, ST13, VPS26B, NUDT5, TRIM28, NEO1, CHCHD6, GNAS, PIK3R4, GLUL, PLCB1, C1QA, ABHD14B, KIF5B, ACAT2, TESC, MPP2, GPX1, AK3, CTSB, MMAB

Column: CTM2-15-e70449-s002.xlsx-Table_S17-Unnamed_462
Genes (149): RPL23A, NME2, RHBDD2, ACTG2, DMTN, NDUFS5, CTSZ, PHYHD1, ATAT1, CRMP1, GLUL, NECAB2, CCT4, DHX9, ACTN4, H1-10, ST13, YWHAZ, KRT10, ADD3, ENOPH1, GPRIN1, PYGB, PDXP, DCTN4, MYH11, PSMA5, IGBP1, CANX, SLC25A12, ADAP1, HAPLN4, NLGN2, HMGCS1, RBP1, VGF, ABAT, PREPL, RPL13, SNRPA1, MAPRE2, PDIA4, CNBP, STON2, RPL18A, TAGLN2, RPS19, PSMB7, RPS20, GATM, PHYHIPL, GPC1, VPS39, ACSL3, TOM1L2, CTBP1, FBL, DPYSL4, GDA, NBEA, ABCE1, RPS23, PGM1, ERAP1, PLPPR4, PEA15, ITPKA, RELCH, VARS1, CPT1A, NCLN, ARHGAP35, RPL27A, PPP1R9B, FLNB, CACNA1B, PPA1, SEPTIN9, SORBS3, GBP1, CPNE5, GANAB, GMFB, PMVK, SNAP25, PAFAH1B3, UBE2Q1, LSM12, TXNL1, SORBS2, VAT1L, SULT1A1, BORCS5, ZYX, MPP2, FARSB, CORO1A, SOD2, DPP10, DIABLO, CNTNAP1, HPCAL4, CLIC4, PRKCG, CNTN2, PCCA, STMN1, ADGRL3, EIF4A1, ABHD14B, PSMB5, THEM6, KCTD16, MZT2A, SLC4A8, PPA2, ICAM5, PDE2A, GNAS, LY6H, CHL1, EEF1A1, NAT14, VDAC2, SYN2, OLFM3, PFDN1, UBXN4, HSPA12B, CHCHD6, CTSB, CPNE6, SHANK3, FLNA, PCDH1, LRRC59, TPP2, OGDH, ASAH1, ACTN2, PRKCE, MTX2, ABHD11, MAPT, MRPL4, SNX12, CAMK2D, SNCG, RPS3

Column: CTM2-15-e70449-s002.xlsx-Table_S17-Unnamed_469
Genes (210): PRKCG, SYN3, NPTX1, HSPA4, MPP2, MAP2K7, DDX39B, RLBP1, CNBP, LRRTM1, NUMBL, NDRG2, BCAT1, MPP1, ATL1, ERMN, PYGB, SLC30A3, AMPH, PML, LONP1, ARPC2, RAB3C, ANXA6, IQSEC1, ACSS1, PGM2L1, FN3K, PTPRN, WBP2, ANK1, ETFB, PPT1, CANX, RPLP0, FAIM2, SYT2, PCCB, ADD1, ETFA, SLC7A10, ACOX3, KCNA2, FABP3, TARS1, DPP10, MYEF2, CTNND2, ANLN, SURF4, PYGM, GNAI2, ATP6V1A, MAG, CDC50A, SLC25A25, CAPN1, BCAP31, HNRNPM, FTO, PACS1, LRPPRC, NDUFS8, FDPS, RPL35A, UBXN4, HAX1, DDX1, VGF, TMEM205, ABHD10, IDH3B, NECAB2, SLC12A5, ATRN, LY6H, DNAJB4, PRMT8, ATP6V1H, AP3B2, UQCRH, SEPTIN11, PGK1, GCLC, HNRNPH1, RGS14, RPL23A, SIRPA, STX18, PHKA1, INPP5J, IDH3G, SPARCL1, CMPK1, HACL2, ENOPH1, MAPK1, GNG2, HEPACAM, NDUFA8, RIMS3, GPR37L1, PTGES2, PRKACA, CCDC6, SAFB, ECI2, ACADSB, EPM2AIP1, CRK, CRIP2, TMED10, CACNA1B, SNAP25, SF3B4, ARHGAP5, SV2A, PVALB, MAPK3, MAL2, SNRPD3, TOMM34, OPCML, KCNAB2, CPNE5, CCDC127, RTN1, SLC17A7, TAMM41, PAK2, PITPNA, LRRC47, EIF6, HSPBP1, NDUFV1, TBCD, AGAP2, HSPA4L, INPP5K, HNRNPD, ASRGL1, LRRC4B, RAB3D, LRRC59, APMAP, GPM6A, TPR, TMSB10, SGSM1, SLC1A2, RAB2A, ADK, EPB41L1, VCP, DEK, LDHA, PDE4D, DUT, EGFR, TTC1, NEDD8, HIBADH, PRRT2, HAPLN4, SHMT2, STX7, SEC23IP, NSUN2, PTK2B, ME3, TBC1D24, BRAF, GPHN, SFXN3, FAHD1, NPTXR, PGRMC1, ATP6V0A1, PPP2CA, RAB1B, TIPRL, CNTN2, SEPTIN4, PTPRK, DKK3, PPP3CB, NT5DC3, CAMK2G, TIAL1, NDUFS1, DNM1, RAP2A, CPE, STUM, HACE1, MACROD2, FH, ACO1, PIP5K1C, APOE, GJA1, DCXR, PMP2, MMAB, NCAM1, PLPBP, LSM12, NDUFA13, AQP4, LNPK

Column: CTM2-15-e70449-s002.xlsx-Table_S17-Unnamed_476
Genes (186): PREP, ACP1, NECAB1, NES, PGRMC1, LGI3, ISOC2, PRKCA, MAOB, CTNND2, PDHB, NCKIPSD, INA, CST3, RGS6, GLO1, ELOC, PKM, HIP1R, COQ10B, ANXA6, SNRPA1, RAB6A, SORD, F8A1, MPP1, MRPL4, MAPK1, APOE, TAMM41, ARPC2, SLC25A13, LSM12, ARHGAP35, TGFBI, TBCD, GNAS, CBR1, LHPP, TARS1, CAMK2G, LONP1, AMPH, FDPS, NDUFS8, ATPAF1, GATD3, PDCD5, ALDOC, HBD, PPT1, UBE2M, CCDC6, RAD23B, INPP5J, KCNAB2, RAB3C, MRPS27, ACSS1, PCDH9, FMN2, GNAI2, CAPNS1, WBP2, PIP5K1C, ANK1, PGD, CPNE5, HACL2, AKAP12, CAPZB, MRPL43, NDUFS4, PLXNA1, AGAP2, RABL6, CLCN4, PRKCG, MBOAT7, HSPA4L, HNRNPUL2, DBNL, GBP1, GJA1, RPL15, HAPLN4, FAHD1, UQCRH, SULT4A1, SIRPA, EPHA4, SYT2, CLASP1, CDC50A, DLGAP1, NEFH, DAAM2, OLFM3, ATRN, PRRT2, BTBD8, KCTD12, DNAJB2, AQP4, PANK4, RALBP1, TRAPPC1, NECTIN1, MROH1, TIAL1, MMAB, USP24, CCT2, NDUFA13, PRKDC, APMAP, NBEA, SELENOW, PYGM, TOMM34, SORBS3, UQCRFS1, OSBPL6, TRIO, RPL23A, SDHB, NUDT3, LDHA, OPTN, FABP3, CARMIL2, HPCAL1, GUCY1B1, CA1, LNPK, AASDHPPT, GNG2, SCD5, CALR, COX7A2, PRMT1, CNTN2, EGFR, LDHD, PCYOX1, TIMM44, AP3B2, SEC23IP, MBP, NT5C1A, UBXN4, SYN3, DMAC1, CRIP2, DDX39B, RPS15, HOMER1, CAB39, ATL1, TMEM205, ATP6V0A1, PGLS, CYRIB, TMSB10, MAPK3, RNPEP, TMEM167A, RNASET2, TMED5, MARS1, AQP1, MAVS, FXYD6, BCAP31, ETFA, PYGB, OPCML, MOB1B, PNPO, UFC1, A1BG, LYNX1, HNRNPD, TMEM109, CTSB, NDUFV1

Column: CTM2-15-e70449-s002.xlsx-Table_S17-Unnamed_483
Genes (76): ARHGAP35, ATP2C1, ISLR2, MSI2, DCXR, PDGFRB, MMAB, BLTP3A, XRCC5, CBARP, HYI, PPA1, MYCBP2, C1QC, PRMT8, CHGA, ERLEC1, SEH1L, SNRPD2, TRAPPC3, PNMA8B, PTPRN, FBL, C2CD5, MIA3, EIF4G1, SNRPA1, NDEL1, TAGLN3, LSM7, ACAT2, ATPAF1, MROH1, GNA11, AMPH, PNPO, MAN2C1, DIRAS1, HPCA, ACTN2, NCLN, ME1, SERINC1, UBE2M, ARPC2, TESC, MPP2, LMNB2, POLDIP2, ATP2B2, PHYHIPL, PMVK, GNAQ, NIT1, AKR1A1, XRCC6, STMN1, HDDC3, PRRT3, ADAP1, SYN3, RPL32, VAT1L, MRPL43, RASGRF2, BROX, NDUFAF3, HNRNPC, EPB41L1, PRRT2, CCAR2, MRPL4, CHMP4A, RNF7, GSTO1, MRPS9

Column: CTM2-15-e70449-s002.xlsx-Table_S17-Unnamed_490
Genes (131): MPP1, PFDN1, UBXN4, ANXA4, PBDC1, FMN2, LAMTOR5, TGFBI, EPHX1, FASTKD2, YWHAZ, ACAA2, DLG2, GABRA2, CALM3, NONO, LCP1, VPS13D, MAPRE3, NUCKS1, CPNE5, VDAC2, ST13, LMBRD2, ALDH6A1, NEFL, DCXR, LMNB1, ALOX5AP, FARSA, SHMT2, LGALS3, NDUFA2, PDE1A, ALDH5A1, VCP, NDUFB6, SEC23IP, UBE2Q1, NEGR1, HMGCS1, ABCE1, NEFM, NCLN, NAMPT, SEPTIN7, PML, ARFGEF3, TRPM1, DST, LTA4H, ATP6V0A1, ALDOC, MRPL46, VPS26A, TSC2, GLMN, DDRGK1, NDUFV1, ANXA2, RBP1, SUCLA2, PGD, AGT, HDAC2, MRAS, TMED8, SEH1L, BNIP3L, UQCRH, VPS51, CAPZB, PCSK1N, TSG101, CNPY3, GNAI2, IDH2, PSMC1, UCHL1, HAPLN4, FLNB, RASGRF2, RPS6KA2, ACSL3, PDE4D, RPS28, BCLAF1, ATP5MG, PMVK, ABL2, CDH13, COX20, RPL27A, GBP1, ATP2C1, CCDC127, TPM1, PAK2, GLO1, AQP1, HSPA5, EIF2A, APOE, CDC50A, SPTAN1, MRPL4, FLNA, MDH1, ALDH2, SOD1, DMXL1, DNAJA3, UQCRC1, ICAM1, PPM1A, GSR, CALR, NECAP1, MAT2A, ENDOD1, COPB1, MIA3, MTCH2, TAGLN3, CACNA1B, GNA11, PSMB5, EIF4A1, PSMA5, HMGB2, PTPRK

Column: CTM2-15-e70449-s002.xlsx-Table_S17-Unnamed_497
Genes (131): NT5DC3, PTK2B, ACACA, PSMC1, LRRC4B, ATP2C1, HCFC1, PLXNC1, SH3GL3, PIN1, CYB5R2, SV2B, SH3GL1, CNBP, RBM4, RAB7A, PTMS, PTCD3, TTC7B, GFAP, CPE, PPP2R5D, MSI2, MOG, INA, BLOC1S2, ACAA2, NEFH, NEFM, GBP1, ALDH7A1, STON2, MRPL4, KHDRBS1, CNPY3, RAB2A, LMTK3, NECTIN1, HAPLN2, SFPQ, RDX, PDE1C, ACTR1B, GPX1, CUL5, ALOX5AP, KDSR, CRK, EIF6, GNAS, ENPP6, HDGF, WDR45, MBP, ENO2, LIN7A, PAM16, DNM1, SYN2, ACTN1, RBSN, NUCKS1, GNPDA1, CAB39, AGPAT4, PSMB5, TMEM205, PTPRK, MPP1, ATP6V1C1, GNG7, VCAN, GPHN, ARPC2, SEPTIN4, CLTC, EHD3, ATP6V1F, FN3K, LMNA, TOP1, AP2B1, COX7A2L, PSAT1, ASAP1, GCLC, NAE1, PMP2, NAGK, ACAN, ERMN, SPECC1, SYT2, AP3M2, ADAM11, DDI2, LGI3, CD38, PDK3, PREPL, HNRNPK, PYGM, ATP6V1A, EMC2, SYN3, CPNE5, MRPL43, PML, HACD3, PRDX1, CSRP1, TLN2, FBL, WDR7, NEFL, PRKCG, RRAGC, CACNG3, ROGDI, TPRG1L, HPRT1, CAMKK1, FSD1, GMPR, VPS51, DNAJA1, OPCML, HMGB2, HEBP1, PTGR2, RASGRF2

Column: CTM2-15-e70449-s002.xlsx-Table_S18-Table_S18_differentially_expressed_proteins_DEPs_between_left_hemisphere_BAs_and_right_hemisphere_BAs
Genes (229): PARP1, BKGD, HSPA4L, PFN1, EEF1B2, FNBP1, HOPX, SPACA1, RPL23, PI4KA, CLDN11, PSMD14, ALDH2, LGI1, PACS1, SCN1B, ILF3, SRI, SCAMP1, ASPH, KTN1, LLGL1, HAPLN1, CNP, SUB1, PHACTR1, HINT3, INA, DPYSL2, DHRS7, SNX4, SRSF2, PANX1, VPS26B, L1CAM, HSPA2, ERMN, HTT, PSMD8, ARFGEF3, DSTN, ACBD3, ENDOD1, TCEAL5, GAPDH, CRTC1, ABCF1, ATP6V1E1, PHF24, PLCB1, CALB1, RPL11, GPM6A, ENPP6, PYCARD, SRSF10, NECTIN1, CSRP1, LGI3, PLP1, CHMP1B, NAP1L1, PRKACA, CLVS2, OSBP, AK4, GPRIN1, CAMKK1, LANCL1, PSME1, CDH2, PLEKHB1, SEC31A, SVIP, CDH10, SBDS, PRNP, DGKE, RAB8B, GRB2, KYAT1, CARMIL2, NFASC, RAB18, COQ8A, RHOG, ATP5MJ, CYB5R1, BCKDHB, PMP2, SERPINA3, USP7, DIP2B, CACNA1E, KIAA1671, NCKAP1, GNA13, ALDOC, TBC1D24, NEFL, GMPS, NTRK2, TMEM132A, IST1, CRYL1, PRKCG, PCLO, UBA1, PSD3, AKR7A2, RASA2, MAG, GABARAPL1, NUTF2, PDPK1, C1QA, CABP1, PLXNB1, CAMK1, FN3K, SLC12A2, SCARB2, NDUFA6, GPD1, VAPA, GNAI3, IPO9, CKMT1B, TNPO3, CFL2, COMTD1, ACBD5, PRDX5, VPS26C, RNF214, SLC25A5, PSMB2, LRRC57, SIRT2, CADM4, GAP43, FTH1, PTK2B, PCYT1A, RHOA, APLP2, RAB8A, UGGT1, AGO2, VCAN, AARSD1, ANK2, RPS29, ASPA, MBP, DBNL, SH2B1, PDCD6IP, PICALM, PRRC2C, HSP90AB1, ADGRL3, MTMR12, EPS15L1, BCS1L, ALDH9A1, RRAS, PSAT1, ANLN, BIN1, ATP1B1, KIF3B, CNTN2, CYLD, RPLP0, MAGI1, ALDH7A1, HUWE1, YWHAQ, NECAB2, APMAP, ENO1, HSPA8, ATP6V0D1, ACTN1, TSPAN15, EFHD1, NT5C1A, LASP1, MICOS10, HAPLN2, CORO7, FUBP1, ISG15, ARFIP1, TMEM126A, BASP1, NEFH, LSM4, ASAP1, CNKSR3, S100A11, CTNNA2, SNCG, CKB, RIMS1, SEPTIN3, PHGDH, PLBD2, CRK, PPP1R1B, STK32C, SEPTIN4, RPL23A, SHANK3, KCTD16, PDE2A, MADD, NEFM, MOG, TANC2, CORO2B, CRYAB, CBR1, OPALIN, WDR11, MRPL4, TUBA3C, DHRS4

Column: CTM2-15-e70449-s002.xlsx-Table_S18-Unnamed_7
Genes (330): CHGA, NEFM, TPP2, APMAP, CHMP4A, RBP1, GGCT, BKGD, CFL2, GATM, RAP2A, XPO7, PTK2B, ZYX, DPP6, IDH3A, CHL1, STRAP, NME1, TNPO1, ANXA6, ACLY, EPB41L1, MT3, USP11, SHANK3, CRYL1, PLP1, MAT2A, LY6H, ENPP6, NUTF2, CCT8, LETM1, OLFM1, GAP43, TMEM126A, RCN2, KIAA1671, SRI, GNA11, CAMSAP3, DPYSL4, GNG4, SUMO1, HSPG2, GRSF1, QDPR, SLC25A5, STRIP1, ASTN1, GRIA2, LRRC47, RIMBP2, DLG2, PCLO, DST, SPACA1, RPS5, CCT4, NEFL, TGM2, RABGGTA, COASY, CRYM, TOM1, PKM, CNTN2, SRP14, APOE, RARS1, TMEM65, DPYSL2, MPP1, DSTN, ATP2B4, SLC22A23, GMPPA, NACAD, IPO9, TMEM132A, EPHA4, ATP5F1B, DDX6, CFL1, STXBP3, CCT6A, HAPLN1, PSMB4, PGK1, CTNND2, CHMP1B, GABBR2, GGA3, CRIP2, PRR36, CMAS, ENO1, ASPA, SYNGR3, DCTN3, PCYOX1L, COPS2, FAHD1, EMD, ANKS1B, CACNA1E, PDF, NMT1, PICALM, LGALS3BP, EEF1A2, WDR81, AARSD1, PRRT1, ASL, PLPP3, OSBP, UBE2D1, STX1A, PPP1R1B, PTK2, ATP8B3, ASAP1, DPYSL3, CADM1, TKT, ENO2, ATP1B1, FMN2, ACY1, ALDOC, TRA2B, CAMKK2, TOM1L2, KIF5B, ESYT1, SPP1, L1CAM, RPS29, LGI3, TOMM34, LIN7C, RPL30, RMDN3, RTN1, ANLN, RIMS1, MTCH2, BCAS1, SEL1L, HNRNPAB, LAP3, MPDU1, LINGO1, AHCY, HADHA, NUCLEOLIN, THEMIS, FTH1, RAB1B, COX6B1, PBLD, ATIC, PACSIN1, NIPSNAP3B, REEP1, DCTN2, ACO2, RAB8A, ACAN, GSN, HSP90AB1, SVIP, PIP4P2, SYNE1, MTMR2, ADGRL3, CORO1C, FASN, RAN, LAMC1, CCK, PRKCG, CS, PFN1, NECTIN1, NCKAP1, SH3GL3, PFKL, WDR11, SLC30A3, MT-ATP8, GOT1, VPS35L, ARFIP1, VPS26B, MAG, EXOC1, LAMB2, DAG1, VCAN, TBC1D24, HAPLN2, MT-CO1, USP14, PIP4K2A, DYNC1H1, ATP1B2, PAICS, TPI1, NDUFB8, SYT11, SNRPB, ACADS, MFSD6, ANP32B, SLC1A4, DBNL, IST1, CHMP2A, AKR7A2, CARNS1, STX12, FLOT1, WASF1, DLGAP1, SEPTIN4, NDUFAF7, PARP1, KCNA1, DPP10, HIP1, PPM1E, TCEAL5, MDH1, NAE1, RPL17, ANK2, ATCAY, GPRIN1, DLG1, VAPA, PLXNA1, RPL12, CTNNA2, PMP2, DNAJA2, SBDS, GPD1, EIF4A1, ACBD3, CAMLG, STXBP6, PDE2A, CDH2, TMEM94, SYNPO, PPP1R21, ATP6V1B2, SYT2, SCN2A, EEF1B2, REPS2, GAPDH, MYL12B, LANCL1, DENR, MADD, HSPA4, HSPE1, GPM6A, HSPA12A, SLC6A1, CCT2, CA2, SEC23A, SV2B, KCNMA1, CYFIP2, LRRC57, NDUFS5, HSD17B10, RPL7, H1-2, IMPA1, ABRAXAS2, PIP5K1C, ROGDI, NID2, CTNND1, IDH2, MRPS30, GDI2, PVALB, MAP1S, NEFH, THTPA, SET, HAPLN4, PGBD5, VPS51, MX1, C1QA, MBP, PSMB2, RUNDC3A, DIRAS2, SIRT2, TXNDC17, HSPA4L, SLC1A3, OPA1, ENDOD1, INA, STX7, EIF5A, CBARP, PRKAA2, SLC12A2, APLP2, CALB1, MT-ND4, LASP1, RHOG, PADI2, CRK, LGI1, AARS1, MYH14

Column: CTM2-15-e70449-s002.xlsx-Table_S18-Unnamed_14
Genes (386): ZYX, LRRC40, PLXNA1, CHGB, TPP2, GNAI1, LANCL1, HEXA, GNG4, NME1, KRT16, LZTS3, HADHB, RNASET2, USP14, GUCY1A2, TANC2, ATP6V1E1, VPS51, TCF25, PRR36, PPP1R1B, SYN1, BASP1, ARHGEF7, PPP3CA, SLC25A5, HAPLN1, RPL13, VPS50, LZIC, GRK5, ARVCF, STRIP1, GRIA2, NTRK2, HAPLN2, PMP2, MICAL3, SLC12A2, NDUFAF7, CAPN5, KATNAL1, ENO1, SDHA, WDR7, TOMM40, SCN1B, PRUNE2, ACTN1, CARMIL1, GBE1, OPA1, CHGA, SCAMP4, RAB1B, DHRS4, OPCML, ACYP2, GNA11, LY6H, ENDOD1, ENPP6, CAMKV, EPHA4, RFTN1, NCKAP1, NLRC3, NDUFA8, EEF2, ATP5F1B, RHOG, FMN2, MAST3, HADHA, ANXA6, CCAR1, PCDHGC5, HAPLN4, GSN, SPACA1, GLO1, CAPN2, SNAP29, ATP1B1, PHYHIPL, SULT4A1, BTF3, LGALS1, TOP2B, CRYM, MTMR12, ACTL6B, LYRM4, ACAA2, SCAMP1, STX17, LZTFL1, NDUFV1, SULT1A1, PFKL, CSDE1, DENR, CRMP1, COTL1, MTURN, NDUFA7, PACSIN1, DMXL2, TMEM94, PIK3C3, AGK, SYN3, NUP155, ARFIP1, ME2, IDH3A, NCS1, FABP5, SEC61A1, ANKS1B, ELP3, SYNPO, GOT1, HP, HNRNPF, DPYSL3, VPS28, PTPRN, NAE1, CLCN4, COPS8, CDC42BPB, PANK4, H2AX, ICAM5, DNAJB2, SNRNP200, HDGFL3, RYR2, NUMBL, PRNP, PPP1R9B, EPB41L1, CFB, FLOT2, ATP1B2, DAG1, NACA, TOM1L2, DHRS7B, SEPTIN5, MEMO1, TMED8, RANBP2, LGI1, ANP32B, GAD1, COMMD1, CRYL1, INA, BKGD, OAT, SLC30A3, SV2B, MAT2A, AP3D1, CSNK1G3, PTK2B, CORO1B, NDUFB8, ARHGEF2, ATP5PO, CEP170B, RABGGTA, CADM1, HSPA4L, ROGDI, FBXO2, DSTN, ATCAY, IPO9, NDUFA12, HSPD1, FASN, PRKCE, NOP58, PDE1A, MEAK7, UBQLN1, KLC4, PAK3, SCAI, HTT, PHB2, ACAP2, EIF5B, GOPC, EIF4H, PTBP2, RAPGEF4, ANK2, TOM1, SLC4A1, GPD1, ALDH4A1, GGT7, CORO1A, DDX17, VCAN, SEPTIN8, ANLN, PHF24, CAMKK1, SV2A, HPCAL4, YARS1, CPNE8, HPCA, ATG3, CPT1A, PDE2A, LASP1, ALDH2, PPA1, CRTC1, MADD, OGDH, SET, PGD, PEBP1, MECR, LONRF2, KIAA1671, ACO2, UROD, ERC2, CAMK4, SNCG, CLTB, CCSAP, CCT4, ATP5F1A, CAMK2D, SORBS2, EPN1, SEC14L2, TUFM, DOCK4, PC, DGKB, DMTN, GAPDH, MAP1B, CFL2, TCEAL5, RTN1, PSMB5, ADGRL3, MOGS, PGM1, PEPD, BSN, NEFL, GABRB1, EPB41L2, APMAP, WDR11, DPYSL4, HPCAL1, LRRC57, CYFIP2, MYCBP2, PPP1R3F, NECAB2, ATP8A1, CPNE6, DPP6, AKR1B1, GPRIN1, HNRNPU, VAPA, CAMSAP3, AKR7A2, ECH1, CS, SBDS, PYCARD, NAPG, SLC8A2, HSP90AB1, SYT1, COPS2, DLG2, CRK, NDUFS5, C1QC, ATP2B4, ALS2, PICALM, CAMK1, ASS1, SH3GL3, NEFH, FECH, SNX4, SCCPDH, PGM2L1, PVALB, LGI3, AP2B1, ACAN, NCALD, STX1A, FLOT1, ASTN1, ALDOA, CAND2, NEFM, RBM14, PEX5L, ISOC1, RAB35, MRAS, RPS8, NECTIN1, SLC25A27, MCTS1, TNPO2, USP9X, STIM1, CNTN2, CLTC, AHCYL1, ITPKA, MDH1, HP1BP3, EMD, APRT, GPM6A, CA4, RHEB, LSAMP, AARS1, STRAP, VPS39, MTCH1, RBP1, NPTX1, AHCY, ATE1, NDUFS6, MYH14, DDAH2, CORO2B, AGRN, FABP7, KARS1, SOD2, VTA1, SHANK3, PRPSAP2, CAPRIN1, MAPRE1, LDHB, SYT2, PTRHD1, SYNE1, ACADVL, SEPHS1, ARFGEF3, UQCRC1, NRXN3, RPL26, PCLO, ALDOC, HSPA8, CBX5, WDR47, LINGO1, ACLY, PRPF8, DCXR, PSMC5, MPI, DIP2B

Column: CTM2-15-e70449-s002.xlsx-Table_S18-Unnamed_21
Genes (277): PSME1, LGI3, ACO2, RPL12, CALB1, CHGA, AHCYL1, WDR11, TM7SF2, FBXO2, SNX4, ARPC5L, DCXR, HUWE1, RAB3GAP2, PEX5L, NEFH, LRRC40, TCEAL5, ATP1A1, AARSD1, EIF2S3, CYB5B, TMEM94, PLBD2, SFXN1, MRPL4, RNASET2, MTMR12, TUFM, DLGAP3, PRKACA, SCCPDH, VAPA, TRIM28, UQCRC2, ISG15, SHANK3, SLC25A13, EVI5L, RCN2, LUC7L2, ACAN, RPL7A, REPS2, RPL11, MEAK7, FECH, AHNAK, MTURN, PYGM, HSPE1, ATP8A1, LAMTOR1, HAPLN4, HPCA, NDUFS6, SF3B2, NAXE, LASP1, ATP1B2, PPP1R1B, CAMK2D, LRRC57, PPFIA3, ZYX, ACBD3, NECTIN1, EIF4A2, KIF21A, DHRS7, AGT, RBP1, HNRNPF, PHB1, CCK, GNA11, NAP1L1, ANXA11, CAMSAP3, OGDHL, DPYSL4, ATP1B1, PSMD12, AP3D1, FLOT2, GRB2, GOT1, TST, SNRNP70, DPYSL3, NAE1, ANK2, RANBP2, SH3BGRL2, CNTNAP2, IMMT, CDIPT, CADPS, SLC7A8, NDUFAF7, CNKSR3, NDUFB3, LRPPRC, PHYHIPL, HADHA, KIAA1671, PRPF8, PRR36, OGDH, INPP4A, ASTN1, ATRN, ACAD8, EPN1, ENO2, PFKL, BTF3, DYNC1I2, GLUL, CADM1, RYR2, H2AZ2, GHITM, THY1, HADHB, VCP, SLC25A27, NAV1, APPL2, PAFAH1B3, PHAF1, NPTXR, RPL7, ELP3, COPZ1, CAMK1, SLC25A25, DHRS7B, GPRIN1, STX17, STX1A, MDH1, H2BC7, BCS1L, NDUFA7, SNAP25, PCBP3, LRG1, SEC31A, NDUFC2, SNRPB, HIBCH, CTPS2, BCKDHB, CNBP, ADGRL3, PTPRN, MLC1, CRMP1, NDUFS5, ICAM5, ATP1A3, CRYM, SUCLA2, HNRNPA1, RHEB, TANC2, FAHD2A, NDUFV1, LYRM4, HNRNPU, CAMKK1, ALDOC, SLC25A4, PPT1, YARS1, RAB22A, CAP2, PDE1A, HAPLN1, CDC42BPB, HSPA4L, ALDH2, GIT2, SEC16A, ALDH5A1, AARS1, MAP1S, TP53RK, JPT2, GPD1, DKK3, SRSF2, CDH2, CDH13, ARFIP1, DHRS4, PSMD14, SLC25A5, NDUFB11, CAPN5, NMT1, RRAS, LGI1, UBQLN2, CPT1A, NUBPL, LAMTOR5, MECR, DYNLRB1, GLOD4, GRSF1, CS, SLC2A13, PIK3C3, FMN2, AGPS, SERPING1, MAPRE1, STRN3, HNRNPM, VPS28, DDX17, RHBDD2, ATP1A2, CYP4X1, CRABP1, STX12, FTH1, EEF2, PABPN1, ATP5F1A, SUGP2, UQCRC1, PHB2, CNTFR, CKB, NONO, SYN1, IST1, LSAMP, SNAPIN, ATP5F1C, YES1, PVALB, ATP5F1B, STRIP1, IDH3A, ACAA2, SCYL2, ISOC1, GUCY1A2, TPP2, RPS29, PSMC5, CA4, SRSF10, PC, PSMA2, RPE, WDR81, SYT2, OSBP, UFSP2, APP, ELAVL3, DENR, RPS8, TMSB4X, NAPG, STMN1, GNPDA1, NECAB2, SH3GL3, OAT, ACADVL

Column: CTM2-15-e70449-s002.xlsx-Table_S18-Unnamed_28
Genes (493): CNTN1, VCAN, GBA2, SCYL2, RAB27B, SPACA1, LLGL1, AHCYL1, IPO9, ATP5F1A, NMT1, PRKACA, TF, RPL7, PRNP, NME1, PCLO, NEFM, SHMT2, ANLN, PDE1A, FASN, MADD, CDH13, STMN1, RBP1, OAT, GABRB3, GPRIN1, SORBS2, RAD23B, CTPS1, CAMK2D, AVL9, NPTXR, ADAM23, HAPLN1, SRSF2, FECH, ATP1A2, QDPR, SYT2, PPP3CA, C2CD4C, CPNE6, DARS1, PPFIA2, PFKM, CPNE8, BCAS3, CETN2, DIP2B, FLOT1, MAPRE1, C1QA, DDX19A, COQ8A, NDUFV1, ATP2B4, TMEM132A, ANKS1B, HTT, SOD2, AHCY, EEF2, MICAL3, FAHD2A, ATP8A1, DSTN, WDR7, NCAM1, GNAZ, CPNE5, SCN1B, ETFB, SLC12A2, AARS1, NUMBL, RHOG, PPA1, KIAA1671, EMD, SYN2, PC, SEPTIN2, STRAP, GRSF1, RAB1B, CDC50A, HSPA4L, PEPD, VCP, SH3GL3, FARP1, DIRAS2, CADM1, LANCL1, ATP6V0D1, MBP, NDUFB11, SLC25A6, PDIA4, SCAMP1, CAPNS1, CTBP1, ISOC2, SNX12, NUDT3, CAPN5, ZYX, ACBD3, GOT2, PNPO, CORO1A, IST1, PEBP1, MDH1, GAB1, FBXO2, ENDOD1, TECPR1, CNKSR3, CSDE1, AP1M1, SBDS, GAP43, VAMP2, OSBP, NAT14, NEFH, SNX3, CRMP1, NACA, TNPO3, UQCRQ, PFKL, ANK2, PPP1R1B, PRKAA2, RNASET2, PHF24, HADHA, SEPTIN8, PLEKHB1, ITPKA, YWHAH, SNAP25, FMN2, CYFIP2, PPP3CB, HSPA12B, GRIA2, PURA, ALDOC, GDA, ANXA11, CNP, BCKDHB, ARPC4, MYEF2, MAG, DKK3, RPS11, CRYM, UBA2, FAM171A2, SLC25A5, PRUNE2, LINGO1, PTBP1, DENR, ACTR10, GPC1, ACTG2, EEF1A2, LY6H, HSPE1, DPP10, DHRS7B, VPS39, CD81, SLC30A3, TUBA4A, ATP6V0A1, VAT1L, TBCA, INA, PRKCE, GOT1, ARFGEF3, EIF2S3, SRI, CALU, DPYSL4, LGI1, RHBDD2, GPD1, STK32C, PANX1, DECR1, TCEAL5, MAPK1, AHNAK, VPS50, BSN, PHB2, NDUFB3, CNBP, HAPLN2, PSMB2, FLNB, PLXNA1, PSMD12, PLCD3, RARS1, ICAM5, KIF3B, ATP5F1C, LGI3, ALDH4A1, RELCH, ERLEC1, HSPA8, SEPTIN6, BASP1, CADM4, ATP5F1B, SEC23A, HAPLN4, CS, RPS8, PHACTR1, CRIP2, CBL, ASS1, AHNAK2, PLIN3, DPYSL3, BAIAP2, CKB, PHAF1, NDUFA12, HNRNPU, PCCA, PIP4K2A, MYL6, PHYHD1, SHANK3, IDH3A, GLOD4, DMXL2, UBQLN1, ARMC10, COX6C, DPP6, UQCRC2, SRP14, TTYH3, ACAA2, GUCY1A2, CAMSAP3, TGM2, NECAB2, APPL2, NDUFS1, CDH2, REPS2, PPP1R9B, LYSMD2, GPX4, ROGDI, USO1, GSR, DDX6, PMP2, ME2, PPM1B, B4GAT1, APOE, RYR2, PTPRN, RPL27A, DMTN, CPT1A, PCDH1, HNRNPK, SV2B, FTH1, RACK1, CFL2, ACSF3, PICALM, DLST, CFL1, PKIA, OGDHL, NSFL1C, SCG3, ATP1B2, RPS29, TMED8, PITRM1, NPTX1, ALDH1B1, CAMKK1, TBC1D15, ABCF3, PON2, TBC1D24, SIRT2, CRYL1, LDHB, MRPL13, COPS8, RPS23, RFTN1, RIMS1, TPP2, EEF1B2, ADGRL3, CHL1, CORO1B, CHGB, ACAN, NECTIN1, MICU1, ATP5PB, CADPS, HSP90AB1, XPO7, WDR81, GPM6A, NAPG, CPLX2, MICOS10, RPL3, KCTD16, CCK, SYN1, DNAJB2, APP, VPS28, LASP1, SLC8A2, MPP1, G3BP2, PANK4, GNPDA1, MAP1S, FLOT2, EPB41L1, SLC1A4, RPS15, NIPSNAP1, CLTB, MTURN, SNRNP70, DLGAP3, SH2B1, LSM4, HEPACAM, LRRC40, OGDH, SCCPDH, ANXA6, NDUFS5, SDHA, CRK, LAMB2, MCCC2, PVALB, RPL13, PDHX, CRTC1, PODXL, APMAP, HSPB6, IMMT, MECR, TKT, SGSM1, DGKB, ASTN1, HP, COXFA4, PLP1, PPP1R2, HSPA12A, OPTN, HUWE1, ENO2, ATP5MG, ACADVL, PIK3C3, ACAT1, CALB2, PDE2A, PGM2L1, ISOC1, MAT2A, NEFL, DCXR, GNAI1, TGFBRAP1, EFR3B, ACLY, ARHGAP1, GAK, NDUFAF7, STX1A, HADHB, CAMKV, PSMC5, PRR36, USP11, TSTD1, RAB15, ISG15, STRIP1, DLGAP1, ARVCF, CNTN2, EIF4A2, NCKAP1, ACYP2, PPP2R1A, NDUFA7, SNAP29, NCALD, CORO1C, GAD1, NAP1L1, ABAT, CHMP2A, CYB5B, TPD52L2, CCT4, PRKCG, STX12, GNG4, USP14, RAB35, NAE1, ATP6V1E1, BCAS2, IDH3G, HSPD1, GLCCI1, TUFM, CAMK4, SEPTIN5, NDUFC2, MFSD6, SEPTIN4, EEF1G, LRRC57, TOM1L2, ENPP6, LZTFL1, HPRT1, YARS1, PAFAH1B3, CHGA, PPA2, VDAC2, LAP3, ABR, BCAS1, COX5B, SHISA4, NONO, RRAS, HSD17B4, TLN2, KATNAL1, SCN2A, PACSIN1, HCN2, LANCL2, CNTNAP2, STXBP1, MAP1B, PAFAH1B1, CA4, SUCLA2, PGM1, PSME1, TOM1, SNX4, CNKSR2, UQCRC1, EPHA4, ACO2

Column: CTM2-15-e70449-s002.xlsx-Table_S18-Unnamed_35
Genes (283): SLC30A3, CDH2, WDR81, HNRNPH2, THEM6, DDX17, ATRN, ILF2, PRPF8, XRCC5, ATP8A1, ANXA4, SNRNP70, CFL2, DSTN, ACAT1, HSPA4L, DNAJB2, PFKL, PCCB, NAPG, SUGP2, CISD2, HINT1, RPS29, KIF21A, YARS1, UBE2Q1, COPS8, MAG, ACTL6B, RYR2, KLC4, TAGLN2, SEPTIN4, SEC31A, FABP7, TMEM94, NCLN, HAPLN2, SYN3, GNG4, MRPL43, VAPA, AHNAK, PAK2, ASAP1, DLG1, AKR7A2, PAFAH1B1, PTPRN, ENPP6, ACAA2, NDUFAF7, HADHA, MT-ND5, COMTD1, HINT3, ATP5F1A, GNPDA1, SEPTIN8, EEF1A2, RAB1B, HSPA8, LAMTOR5, SEPHS1, PSMA4, ATP6V1B2, S100A11, MEMO1, PIP4K2C, MYCBP2, PIK3C3, MAPRE2, CAPN5, DCXR, ATP8A2, UQCRC1, SV2B, ECH1, EEF1B2, RANBP2, CBX5, ANK2, PURA, ANLN, LSM12, COQ8A, GLO1, H1-2, BIN1, SYT2, SULT1A1, TIAL1, ATP5F1B, MAP1S, CHGA, NECAB2, IGBP1, NDUFS5, DCTN3, MAP2K7, CCDC127, H2AZ2, CCAR2, PSME1, CFL1, HAPLN4, REPS2, NEFH, IDH3A, CAMK1, TERF2IP, ATPAF1, PSME2, RASGRF2, DMXL1, MEAK7, SNRPA1, CCT2, ISG15, NAE1, QDPR, DTNA, VPS28, CAV1, CADM1, UBE2O, PFDN1, TCEAL5, GPR37L1, ALDOC, MAOB, NECTIN1, OLA1, NDUFS6, COMMD1, HAPLN1, LGI1, MRPS6, OAT, INA, HNRNPU, ENO2, OGFR, NDUFB8, TXN, PLPP3, HTT, SLC7A10, MAP1A, GBP1, MDH1, DDX19A, TOP1, TAGLN3, VPS51, STRAP, SAMHD1, SPACA1, ATP2C1, SHISA4, SRSF1, DPYSL3, IST1, STUB1, LINGO1, CDH13, SLC25A27, PHYHIPL, LGI3, MBP, PPM1A, LETM1, ALDH2, PRR36, FMN2, HSPE1, CPNE5, ABHD14B, APMAP, EPB41L1, FTH1, RBP1, PSMB5, CAB39, INPP5K, PPFIA2, ANKH, CKB, VCP, MT-ND4, OPCML, TCP1, STX12, IDH3G, SNX4, PLP1, RPS6KA2, HACD3, NMT1, GRPEL1, ACSL3, SELENOW, SH3GL3, XRCC6, COMMD3, LRP1, CCZ1, PMP2, PTBP1, NDUFV1, STX1A, LGALS3, ATP1B2, SPTAN1, ARFIP1, NONO, PSMB2, SCAI, F8A1, CRK, PEX5L, ACAN, STRIP1, LASP1, NEFL, MAPRE3, ACYP2, ATP6V0A1, LDHB, GNA11, RPL30, MADD, SIRT2, MMAB, SLC25A5, TNPO3, CSRP1, AHSG, MT3, CA4, CCSAP, GPX1, HACE1, ATP5F1D, H1-5, GIGYF2, ISOC1, CNPY3, TPM1, RTN4IP1, DHX9, VCAN, CSDE1, MTCH2, HSPH1, GPM6A, RBM8A, RO60, RHEB, RPS15, PPP1R16B, ACO2, DDX6, RCAN2, PEX14, OGDHL, TRIM28, RFTN1, MBNL1, PDK3, MLC1, ACSS2, BCAS3, CD99L2, NEFM, GSR, PRRT2, LANCL1, HSPB6, SRSF2, SEC61B

Column: CTM2-15-e70449-s002.xlsx-Table_S18-Unnamed_42
Genes (333): ARFGEF3, ENPP6, ZYX, ARL6IP5, SIRT2, WDR11, L1CAM, WDR7, RPL7A, ECH1, ATP5PF, MAPRE1, PSMD7, IDH3A, C2CD5, ATCAY, LGALS3BP, CADM3, ISG15, MAP1B, HUWE1, PLXNC1, SCYL2, SHANK3, PURA, PLPP3, ATP8A1, CNTN2, SHISA4, ALDH4A1, LANCL2, AP2A1, CRK, RPL12, OAT, AGRN, NDUFC2, CFL1, VPS33B, LGI3, LAP3, VPS45, NDUFV1, PLPPR2, SLC30A3, DPP6, RBP1, AGK, SLC25A25, LINGO1, LASP1, SLC1A4, NDUFS5, GGA3, PGK1, TF, MPP2, TPPP3, ACYP2, COMTD1, PLP1, GNAZ, CAMK1, SCN2A, ALDOC, MBLAC2, AP3M2, SYT2, PICALM, PEPD, SNX4, PDE2A, PRKACA, ATP1B2, GABRB3, EFTUD2, CFL2, GARS1, NECAB2, TXNDC5, TTYH1, SPACA1, GOT1, NQO1, PYGB, MRPL37, MAGI1, NMT1, VPS35, ANP32B, CORO1B, CA2, RPS6KA2, LGALS1, EPHA4, PPP1R16B, AARS1, PAFAH1B1, ALDH7A1, TMEM167A, MBP, EIF5A, ICAM5, SYNGR1, CAMKV, PDIA4, HNRNPF, MAP1S, CTNND1, ARHGAP44, HACE1, FBXL20, SEPTIN4, POLR2H, CAPN5, PEX5L, PRKAA2, BTF3, EEF2, ACAA2, SSR1, NDUFAF7, LANCL1, COPS2, HP, SRSF6, FTO, ANKS1B, ANXA6, TOMM7, DYNLT3, PPFIA2, CXADR, GAPDH, ASTN1, DSTN, SV2B, GRSF1, NCEH1, STIP1, ACLY, FMN2, ATP5F1B, HAPLN2, MT-ND4, TST, DDX6, CPNE5, EMD, CADM1, SLC12A5, TMEM94, PC, LAMTOR1, DGLUCY, FBXO2, PVALB, ACO2, SBDS, AARSD1, AP1M1, PTK2, MADD, EIF2S3, MT-CO1, RYR2, DIP2B, CYRIA, CORO2B, CAPNS1, EIF2S1, PRKDC, CA4, HPCA, MPP1, GNG4, HS1BP3, ERC1, BCAS1, ISLR2, INA, FBXO41, CTBP1, VPS28, RAPGEF4, CLU, PCBP3, ANK2, OGFRL1, ADGRL3, OPA1, ABCF1, H1-5, NAPG, STX1A, DMXL2, RFTN1, GABBR1, FIG4, MAG, OPCML, SLC7A10, STXBP1, ATP6V0D1, CSDE1, NEFH, HNRNPU, H2AZ2, FLOT2, MAPRE2, PRPF8, GPX4, OLA1, CAMSAP3, FERMT2, GHDC, TBC1D24, HACD3, ASL, RAP2A, NEFL, PPM1A, CBARP, PLXNA1, APPL2, TMEM132A, CAMK2D, HTT, RAB1B, ITPKA, MT-ND5, GABRB1, NDUFA6, CD200, NEFM, THEMIS, MAP1A, YARS1, SHANK1, DAB2IP, GPD1, VPS50, HSPE1, NECTIN1, APMAP, LETM1, NARS1, S100A16, AKAP12, TPP2, CTNNB1, PGD, SCAMP1, VPS26B, KATNAL1, PSMB2, SLC25A5, ACAT2, DDX17, SFPQ, KIF21A, EIF4H, ATP5F1D, CD47, KLC4, MYCBP2, PRUNE2, CRTC1, REPS2, SYN3, MTCH2, HSPA4L, VPS51, HARS1, C1QL3, ACAN, CNBP, CALU, APRT, TXN, SEC61B, SNAP25, SFXN3, CPNE8, RHEB, ABCD2, ATP6AP2, FLOT1, SH3GL3, PLIN3, CRYM, MRPL19, GBE1, RUFY3, ACBD3, CHN1, ATP5MJ, MAST3, TCP1, SV2A, FTH1, PMP2, ATPAF1, TCEAL5, KTN1, TPI1, USP7, EEF1B2, IDH2, TLN2, HADHA, PFN1, HSPA12A, SLC17A6, NPTX1, PANK4, SCAI, MDH1, ALKBH4, MRAS, HAPLN4, STRIP1, PHF24, FAHD1, LGI1, CALB2, SYN2, NDUFB8, WASF2, AP2B1, CALR, GAK, PHYHIPL

Column: CTM2-15-e70449-s002.xlsx-Table_S18-Unnamed_49
Genes (367): ARHGAP5, PSMB2, PRPF8, STUM, SLC17A7, SCAI, ACSS1, DCLK1, TPR, PDPK1, RNASET2, CCT7, PPT1, TXN, IMMT, H2BC7, RCN2, SNRPD3, ATP6V1A, MACF1, GAD1, DHRS11, SLC25A27, PPP2R1A, NDUFAF6, ASTN1, GLUD1, KIF21A, ATP6V1H, DIRAS2, SHISA4, TTC1, TPI1, RPL30, H2AZ2, PCBP3, PTGES2, PBLD, TARS1, NDUFAF7, CCAR2, ACTR1A, EML2, CSDE1, ME1, GHDC, LAMTOR1, ACTR2, AARS1, CORO1C, OSBPL2, RPLP0, LSAMP, FHL1, PRKACB, UBE2L3, FBXO41, NAP1L1, HNRNPD, CCDC6, TMT1A, SAFB, XRCC6, ATP1A3, NDUFA6, CAPZA2, HNRNPU, RRAS, NCAM1, CPNE5, TMX3, HP1BP3, SEC61B, IPO9, MEAK7, ATL1, PANK4, IST1, PITPNA, SCN1B, PTRHD1, NPM1, QKI, SF3A3, GPR37L1, SLC4A1, USP11, VPS45, GMPPA, CNBP, DBI, AKR1C2, TAGLN3, DNAJC5, VPS4A, ELP3, ASPH, GMPPB, ABCB8, GNG2, FTO, TACC1, CETN2, OPA1, SART3, GLRX, EMC1, NOVA1, ADK, HNRNPH1, ACAT2, ILK, H1-2, NAPG, PALM, PRKDC, TAGLN2, SEC31A, H1-5, TERF2IP, ENO2, RHEB, HUWE1, OLA1, MAPRE2, SNRPB, MECR, ILF2, ACOX3, RPL11, DDX17, NSF, TGM2, NMT1, SUGP2, PEBP1, GSPT1, ANP32A, LOC102724594, FAHD1, YARS1, RPL4, SYNCRIP, EIF3A, ARPC5L, PIK3C3, VGF, CLASP1, HSPE1, PAFAH1B1, HACL2, AHNAK2, LGALS1, MEMO1, DDX39B, IGSF1, CAPNS1, NONO, WASHC5, NRCAM, GDA, GABRB1, PPP3CC, NDUFA13, SEPTIN11, RPL13, ATP5F1A, MAPRE3, UBE2O, S100A11, ABHD11, ABHD10, STX17, GK, DPP10, GIT2, NAXE, FH, HBD, ADGRL3, ALDOA, MAP2, DSTN, PRKCB, TXN2, PPP3CB, PSIP1, CCZ1, RPS16, DNAJB1, RBP1, TIAM1, GAA, SLC12A5, ACOX1, TIAM2, ATP1B2, SCCPDH, KLC4, PSME1, ALDOC, UBA2, LRRC59, SUB1, CMAS, KCTD16, ARHGAP44, GAR1, NME1, SFPQ, DLGAP1, FABP7, PSMD12, SORBS2, TMEM94, APBB1, MAPK3, CRIP2, PTBP1, RPS9, HIP1R, RO60, THEMIS, SNX4, HAPLN1, GMFB, RAB3A, HNRNPK, RPS26, MPP2, XRCC5, RYR2, NAPB, SNAP25, ATAD3A, RPS29, STRIP1, LMNB2, OSTF1, SEPTIN6, FABP3, NCAN, CYRIA, SNRNP200, EMC7, RCAN1, RIMS3, ME3, MAPRE1, SNRNP70, RPSA, PRNP, CHGA, MAP1S, PGM2L1, TRAP1, NOLC1, TFAM, TIMM50, SF3B4, EPB41L3, ATP5PB, NDUFB11, PNPO, ZC2HC1A, MICAL3, LRRC75A, FASN, GCLC, ELMO1, DNAJC6, MACROH2A1, SVIP, GNB2, RUVBL1, AGK, ARFIP1, UBE3A, HSPA4, ABHD14B, SIRPA, RPL36, ACTN2, PCYT2, IPO7, DDX1, HNRNPM, PYGM, SHPK, MARK2, TSLIG3B, FBXO2, COMMD1, AKAP12, MADD, TCEAL6, SLC12A2, TRIM28, PTK2B, GPX4, UFSP2, HSPA12A, LY6H, FAIM2, CAMK1, ABCA2, AHCY, DCPS, DYNC1I1, G3BP2, DDT, CST3, PRKCG, HDHD2, COPS2, RTN1, GRIN2A, PSME2, GABARAPL1, CDH2, NT5DC3, PCMT1, LDHA, HNRNPF, TCP1, CADM1, DDHD2, DYNC1H1, DHX9, TMX4, COASY, MTMR9, LRPPRC, PMPCA, ILF3, UCHL1, TCEAL5, PLEKHO2, ACTL6B, PGRMC1, GNA11, PPM1A, RAB3C, CCT8, LNPK, NPTN, HGS, SHANK3, AP2M1, IQSEC1, DDX6, NDUFC2, VPS50, IDH3A, COPS8, MAP1B, ARFGEF3, STRAP, HBB, RHOA, RHOT1, PPP1CC, SRSF1, RFTN1, UQCRH, NDUFS8, CALB2
